Source: Rummagene, which extracts columns of genes from supplementary tables. Genes are given as human symbols even where the study used another organism, and not in the table's order.

Genes (39): ABL2, ACVR1B, ACVR2A, ADAM29, ADGRA2, AKT1, AKT2, AKT3, ALK, AMER1, APC, AR, ARAF, ARFRP1, ARID1A, ARID1B, ARID2, ASXL1, ATM, ATR, ATRX, AURKA, AURKB, AXIN1, AXL, BAP1, BARD1, BCL2, BCL2L1, BCL2L11, BCL2L2, BCL6, BCOR, BCORL1, BCR, BIRC5, BLK, BLM, BMX
Column: 12885_2020_7061_MOESM1_ESM.docx-1-ABL1
Caption: history of chronic hepatitis B virus infection presented with lower back pain in March, 20**1**  Additional file 1: Table S1. Markers examined using IHC. Table S2. A list of the 381 genes included in the NGS panel

Genes (39): BRCA1, BRCA2, BRD4, BRIP1, BTG1, BTK, CARD11, CBFB, CBL, CCND1, CCND2, CCND3, CCNE1, CD274, CD79A, CD79B, CDC73, CDH1, CDK12, CDK4, CDK6, CDK8, CDKN1A, CDKN1B, CDKN2A, CDKN2B, CDKN2C, CEBPA, CHD2, CHD4, CHEK1, CHEK2, CIC, CRBN, CREBBP, CRKL, CRLF2, CSF1R, EMSY
Column: 12885_2020_7061_MOESM1_ESM.docx-1-BRAF

Genes (39): CSNK1A1, CTCF, CTNNA1, CTNNB1, CUL3, CXCR4, CYLD, CYP2C19, CYP2D6, DAXX, DDR1, DDR2, DICER1, DNMT3A, DOT1L, DPYD, EGF, EGFR, EP300, EPHA2, EPHA3, EPHA5, EPHA7, EPHB1, ERBB2, ERBB3, ERBB4, ERCC1, ERG, ERRFI1, ESR1, ETV1, ETV4, ETV5, ETV6, EZH2, FAM135B, FANCA, TENT5C
Column: 12885_2020_7061_MOESM1_ESM.docx-1-CSK

Genes (39): FANCD2, FANCE, FANCF, FANCG, FANCL, FAS, FAT1, FBXW7, FGF10, FGF14, FGF19, FGF23, FGF3, FGF4, FGF6, FGFR1, FGFR2, FGFR3, FGFR4, FGR, FH, FLCN, FLT1, FLT3, FLT4, FOXL2, FOXP1, FRS2, FUBP1, FYN, GABRA6, GATA1, GATA2, GATA3, GATA4, GATA6, GID4, GLI1, GLI2
Column: 12885_2020_7061_MOESM1_ESM.docx-1-FANCC

Genes (39): GNA11, GNA13, GNAQ, GNAS, GRIN2A, GRM3, GSK3B, H3-3A, HCK, HGF, HNF1A, HRAS, HSD3B1, HSP90AA1, IDH1, IDH2, IGF1R, IGF2, IKBKE, IKZF1, IL7R, INHBA, INPP4B, IRF2, IRF4, IRS2, ITK, JAK1, JAK2, JAK3, JUN, KAT6A, KDM5A, KDM5C, KDM6A, KDR, KEAP1, KEL, KIT
Column: 12885_2020_7061_MOESM1_ESM.docx-1-GLI3

Genes (39): KMT2A, KMT2C, KMT2D, KRAS, LCK, LIMK1, LMO1, LRP1, LRP1B, LYN, LZTR1, MAGI2, MAP2K1, MAP2K2, MAP2K4, MAP3K1, MAP4K5, MCL1, MDM2, MDM4, MED12, MEF2B, MEN1, MET, MITF, MLH1, MPL, MRE11, MS4A1, MSH2, MSH6, MST1R, MTOR, MUTYH, MYB, MYC, MYCL, MYCN, MYD88
Column: 12885_2020_7061_MOESM1_ESM.docx-1-KLHL6

Genes (39): NF1, NF2, NFE2L2, NFKBIA, NKX2-1, NOTCH1, NOTCH2, NOTCH3, NPM1, NRAS, NRG1, NRG3, NSD1, NTRK1, NTRK2, NTRK3, NUP93, PAK3, PALB2, PAX5, PBRM1, PDCD1LG2, PDGFRA, PDGFRB, PDK1, PIK3C2B, PIK3CA, PIK3CB, PIK3CD, PIK3CG, PIK3R1, PIK3R2, PKD2, PLA2G1B, PLCG2, PMS2, POLD1, POLE, PRKN
Column: 12885_2020_7061_MOESM1_ESM.docx-1-NEK11

Genes (39): PRDM1, PREX2, PRKAR1A, PRKCI, PRKDC, PRSS8, PTCH1, PTEN, PTK2, PTK6, PTPN11, QKI, RAC1, RAD50, RAD51, RAF1, RANBP2, RARA, RB1, RBM10, RET, RICTOR, RIT1, RNF43, ROCK1, ROCK2, ROS1, RPTOR, RUNX1, RUNX1T1, RXRA, SDHA, SDHB, SDHC, SDHD, SETD2, SF3B1, SIK1, SLIT2
Column: 12885_2020_7061_MOESM1_ESM.docx-1-PPP2R1A

Genes (39): SMAD3, SMAD4, SMARCA2, SMARCA4, SMARCB1, SMO, SNCAIP, SOCS1, SOX10, SOX2, SOX9, SPEN, SPOP, SPTA1, SRC, SRMS, STAG2, STAT3, STAT4, STK11, STK24, SUFU, SYK, TAF1, TBX3, TCF7L2, TEK, TERT, TET2, TGFBR1, TGFBR2, TIE1, TMPRSS2, TNFAIP3, TNFRSF14, TNFSF11, TNK2, TOP1, TOP2A
Column: 12885_2020_7061_MOESM1_ESM.docx-1-SMAD2

Genes (20): CCN6, TPMT, TSC1, TSC2, TSHR, TYK2, U2AF1, UGT1A1, VEGFA, VHL, WEE1, WEE2, WT1, XIAP, XPO1, YES1, ZBTB2, ZNF217, ZNF703, ZNF750
Column: 12885_2020_7061_MOESM1_ESM.docx-1-TP53

Genes (6): CDK4, FRS2, GLI1, MDM2, PTPN11, WEE1
Column: 12885_2020_Article_7061.nxml--Unnamed_0
Caption: chemoradiotherapy failed to control disease progression as a CT scan conducted on July 20th, 20**1**  Gene mutational profile of the spinal astrocytoma patient by next-generation sequencingCDK4WEE1MDM2PTPN11FRS2GLI1

Paper: PMC7346338
